Source: Rummagene, which extracts columns of genes from supplementary tables. Genes are given as human symbols even where the study used another organism, and not in the table's order.

Genes (378): EGR2, LY6G6D, RASD1, H2AC19, COXFA4L3, MAPK10, PODN, LMO3, FXYD1, ADH1C, NELL2, HMGCS2, PGF, ELF3, TMEM125, CHGB, KLK4, LUM, SYT11, TIMP3, SLC4A4, CST3, MFAP4, PBXIP1, PENK, TRPM4, SLC24A3, TMEM178A, LAMB2, COL16A1, CSRP1, TARP, CD81, SGK1, PRNP, ODAD3, MSRB1, FBP1, TPD52, OGT, EGR1, PCDH18, GPR161, GSN, SLC44A4, AOC3, SMOC1, CIRBP, C7, APOLD1, TBL1X, MYL9, CEBPD, TSPAN1, IL6, SORD, CX3CR1, SELE, HSPB3, TRPC1, TMPRSS2, STARD8, PLCL1, PLAG1, FAM3D, HSD11B1, SPDEF, HEPH, BST2, H2AC18, MSRB2, PLN, PAFAH1B1, GALNT7, C9orf152, BMP5, H2BC5, CRB3, PCOLCE, PRKCA, PTH1R, COX7A1, SERPINF1, MMP23B, SERPINE2, SORBS1, MLPH, TAGLN, FAM13B, TFF1, KCNAB1, STEAP1, ATP1A2, HMGN4, BAIAP2L1, GATA5, JAZF1, AGL, CLDN8, TSPAN13, FLRT2, MT2A, ATF3, MYH11, KCNJ8, SFRP2, NAMPT, MASP1, FRZB, MIS18A, CLIP3, ANK2, FAM162B, C1QTNF1, SNAI2, PABPC1L2A, CDH1, IRS2, LTBP4, GPRC5B, KRT19, BTG2, RBM47, PTCH1, BCL3, GPNMB, SIK1, TGFB1I1, TRIB1, WNT5B, PRKCB, AXL, FBLN5, SYNC, PLAC9, ANPEP, CLU, GPT2, C3orf18, COL5A2, COL14A1, NR4A2, F10, HOXC6, TACSTD2, PDE4B, GNAZ, RAB17, VEGFA, LRRN3, IGFBP6, SPOCK3, PBX2, LRRC26, VSIG2, OR51E2, NAP1L3, ZG16B, SPON1, HSPB8, CCDC85A, AFF1, TRIM36, QSOX1, H1-2, CLDN7, NBAS, GOLM1, H2AC25, RIMS3, PGC, STEAP4, DUSP1, MB, SEMA3E, MATN2, IGFBP3, ICA1, FOLH1, LUC7L, CHODL, MSN, G0S2, FOXF2, AKR1B1, SCG5, SLIT3, FOXA1, SPARC, MKX, SERPING1, F3, PCOLCE2, NTNG1, C1R, FAM3B, STX19, HPN, CES1, ACTC1, VAMP5, NCAM1, RBP1, TSTD1, KLF4, PGM5, CPVL, CSDE1, ACTG2, ERBB3, PAGE4, SBSPON, TMEM238, COCH, EFEMP2, PTGDS, DUSP5, KRT14, TCF21, GSTM2, LMOD1, S100A4, CFD, F8, SLC38A11, THBS4, ARRB1, DHCR24, FXYD6, CETN2, SCNN1G, ANG, LGALS1, RASL12, MAFF, RAB25, NDP, MYL6, ANGPTL7, HEBP2, RGN, LMO4, FEZ1, XBP1, NDNF, RAP1GAP, S100A8, ABCC4, AGR2, GZMK, TGFB3, PMAIP1, EPHA3, ZFP36, BHLHE40, RARRES2, CHN1, AMD1, LAT, ASPA, TRHDE, BASP1, CENPN, AEBP1, PTGIS, VCAN, FNDC5, SRF, C1QTNF9B, PTGER2, TMSB15A, CHGA, C1S, ELAPOR1, PABPC1L2B, EPB41L3, EYA1, ACO1, FAIM2, ADH5, COX4I1, PTGS1, CDH10, TPM2, FOSB, GSPT1, PYCARD, PRAC1, CCDC136, TSC22D1, TNFAIP8, GRK5, CSRNP1, KRT8, CYB5B, ALCAM, COL13A1, S100P, RHPN2, DPT, MAL2, ANXA6, SYT7, SCNN1A, ITM2A, CDC42EP3, CCND2, PPP1R12A, IL33, LARGE1, ADAMTS1, SERPINA5, RPRM, SELENOW, DPYSL3, PNMA8A, ADD1, DEFB1, AZGP1, STAC, FLNC, ITGA1, CYP1B1, ALOX15B, H2BC12, JUNB, TPST1, FOS, CNN1, WNT2, EFEMP1, DYNC1I1, ITSN1, MEIS1, GSTM1, COPZ2, SCG2, RGS1, BMPR1B, WFDC1, SOCS3, FBLN1, LAMB1, OPTN, KRTCAP3, CXCL13, CLIC6, PPP1R12B, EPCAM, GDF15, ANGPT1, H2AC20, EFNA1, LAD1, MYC, PRSS8, ACTA2, CLDN1, MAOB, MESP1, MFAP5, FILIP1L, A2M, RNF112, CAPN6, GSTM5, CRACR2B, NPY, VCL, ITM2C, CPQ, ANKDD1A, NEDD9, CLDN3, SERINC2, DSG2, FASN, OLFML1
Column: jptm-2025-06-06-Supplementary-Data-S1.xlsx-DEGs_GSE_5377_and_GSE55599-Gene_symbol

Genes (38): GSTM2, RARRES2, FEZ1, STEAP1, FOXA1, BMP5, TACSTD2, CHGB, WFDC1, HEPH, COL13A1, S100A4, PTGIS, SNAI2, GSTM5, TGFB3, NELL2, FBLN1, COL16A1, ATP1A2, QSOX1, PTGS1, SERPING1, KCNAB1, EPCAM, TSPAN13, TRIB1, ERBB3, PTGER2, TRIM36, DSG2, CCND2, FOXF2, CXCL13, JUNB, FXYD6, F10, RASL12
Column: jptm-2025-06-06-Supplementary-Data-S1.xlsx-Up_downregulated_genes-Gene_symbol

Genes (28): FOXF2, BMP5, PTGS1, SNAI2, SERPING1, CCND2, CHGB, FEZ1, ATP1A2, WFDC1, PTGER2, HEPH, PTGIS, GSTM2, F10, COL13A1, NELL2, CXCL13, QSOX1, FXYD6, S100A4, COL16A1, RARRES2, TGFB3, KCNAB1, FBLN1, RASL12, GSTM5
Column: jptm-2025-06-06-Supplementary-Data-S1.xlsx-Up_downregulated_genes-Upregulated_gene_symbol

Genes (11): TRIM36, TSPAN13, TACSTD2, JUNB, ERBB3, FOXA1, DSG2, FXYD6, STEAP1, TRIB1, EPCAM
Column: jptm-2025-06-06-Supplementary-Data-S1.xlsx-Up_downregulated_genes-Downregulated_gene_symbol

Genes (257): STEAP1, NPY, STARD8, MLPH, CFD, DHCR24, SOCS3, TRIB1, GOLM1, RNF112, CYP1B1, RAP1GAP, HEPH, PRKCA, LUM, F10, ARRB1, SGK1, CLIP3, ATF3, AEBP1, ITGA1, CENPN, CLDN3, FOS, STEAP4, C9orf152, BST2, GSTM2, KLK4, RAB17, SPON1, EPCAM, CCND2, CEBPD, KCNAB1, RGS1, ANKDD1A, RIMS3, SERPING1, COCH, SNAI2, H1-2, FXYD6, RBM47, C1QTNF9B, EPHA3, ERBB3, BMP5, SELE, TSPAN1, TGFB3, SYT7, TMPRSS2, TMSB15A, SMOC1, ALOX15B, LY6G6D, PRKCB, RBP1, LRRC26, BCL3, ZFP36, COL14A1, FASN, EFEMP1, MB, CLIC6, TRIM36, RASL12, SBSPON, H2AC18, ICA1, TMEM238, FAIM2, CHGA, CXCL13, FAM3B, COL13A1, PRSS8, CLDN8, RAB25, FXYD1, SERPINA5, JUNB, CRB3, MFAP4, FOLH1, GZMK, SPARC, GATA5, COL5A2, GDF15, GSTM1, BMPR1B, TFF1, PGC, OLFML1, PNMA8A, ATP1A2, MATN2, FBP1, FILIP1L, PABPC1L2B, TMEM125, BAIAP2L1, CDH10, PGM5, NAMPT, SLC4A4, KRTCAP3, MAL2, CDH1, EGR1, PTH1R, TSC22D1, TACSTD2, FAM3D, GSTM5, ANGPT1, GPT2, QSOX1, WNT2, S100P, S100A8, SLIT3, PLAC9, ODAD3, KRT19, PAGE4, DUSP5, ADAMTS1, PDE4B, CCDC136, MAFF, TRPM4, SYT11, LMO3, PRAC1, HSPB3, RASD1, ABCC4, DUSP1, NDNF, FNDC5, CSRNP1, THBS4, VEGFA, ELAPOR1, SCG5, ELF3, AZGP1, NTNG1, SERINC2, CLDN7, LTBP4, VSIG2, CHODL, CLDN1, MESP1, SPDEF, A2M, CES1, SLC44A4, PTGER2, WFDC1, XBP1, VCAN, COL16A1, OR51E2, FBLN5, BASP1, ANGPTL7, ZG16B, MASP1, HOXC6, LARGE1, C7, F3, CCDC85A, LRRN3, SCNN1A, SIK1, H2AC20, FOXF2, PGF, TCF21, STX19, SCG2, TSPAN13, IGFBP3, LAD1, CRACR2B, FRZB, NR4A2, SEMA3E, MFAP5, TPST1, TIMP3, JAZF1, AGR2, RHPN2, PTGS1, EFNA1, LAMB1, KRT8, FAM162B, TBL1X, HMGCS2, SLC38A11, PCDH18, APOLD1, SFRP2, EGR2, H2AC25, FBLN1, FOXA1, FAM13B, DEFB1, PTGDS, CHN1, ANPEP, HPN, FOSB, C1S, FEZ1, COXFA4L3, NELL2, TSTD1, PODN, AMD1, NEDD9, MKX, S100A4, MT2A, DSG2, RARRES2, CHGB, IRS2, TMEM178A, TARP, H2AC19, C1QTNF1, PABPC1L2A, BHLHE40, KLF4, MYC, SCNN1G, STAC, BTG2, MMP23B, FLRT2, HSD11B1, CX3CR1, IL6, SORD, H2BC5
Column: jptm-2025-06-06-Supplementary-Data-S1.xlsx-38common_genes_between_datasets-GSE55599

Genes (157): TGFB1I1, PLAG1, PCOLCE, PTGIS, CAPN6, WNT5B, CXCL13, TNFAIP8, EPCAM, DPT, FBLN1, ACTC1, LGALS1, CYB5B, KCNJ8, MYH11, COL16A1, AOC3, TACSTD2, HEBP2, PPP1R12B, FOXA1, PLN, OPTN, DYNC1I1, SNAI2, KCNAB1, C1R, TPM2, TAGLN, F10, ANXA6, MYL6, CST3, PRNP, FEZ1, STAC, LMO4, ALCAM, JUNB, PBXIP1, DPYSL3, PPP1R12A, RGN, CPQ, ACTA2, GPRC5B, PENK, HSPB8, LAT, LMOD1, ADH1C, HEPH, ACTG2, ATP1A2, AKR1B1, NCAM1, ANK2, CHGB, SERPINF1, FXYD6, GPNMB, C3orf18, CD81, WFDC1, CSDE1, MSRB1, SORBS1, GRK5, TGFB3, RARRES2, PAFAH1B1, TRIB1, NDP, AXL, GSTM5, MYL9, SRF, ERBB3, PMAIP1, COL13A1, QSOX1, SERPINE2, SELENOW, ITM2A, LAMB2, AGL, S100A4, TPD52, NBAS, LUC7L, CDC42EP3, ACO1, ADH5, FLNC, SLC24A3, MAPK10, TRPC1, SYNC, ADD1, G0S2, DSG2, EFEMP2, GSPT1, PTGS1, SERPING1, GNAZ, CSRP1, PTCH1, VCL, CNN1, GSTM2, ITM2C, OGT, PLCL1, PCOLCE2, NELL2, EPB41L3, H2BC12, PBX2, TSPAN13, IL33, VAMP5, STEAP1, AFF1, RASL12, CLU, COX4I1, ITSN1, FOXF2, PYCARD, TRHDE, TRIM36, CIRBP, CPVL, EYA1, SPOCK3, GALNT7, GSN, COX7A1, HMGN4, MAOB, MEIS1, ASPA, BMP5, MSRB2, RPRM, CCND2, F8, KRT14, GPR161, MSN, PTGER2, NAP1L3, CETN2, IGFBP6, COPZ2
Column: jptm-2025-06-06-Supplementary-Data-S1.xlsx-38common_genes_between_datasets-GSE5377

Genes (38): STAC, ATP1A2, WFDC1, CXCL13, S100A4, COL13A1, SNAI2, TRIM36, HEPH, FXYD6, PTGER2, STEAP1, BMP5, CHGB, TACSTD2, QSOX1, TSPAN13, COL16A1, EPCAM, FBLN1, RASL12, FOXA1, NELL2, FEZ1, JUNB, GSTM2, GSTM5, TGFB3, CCND2, KCNAB1, DSG2, FOXF2, PTGS1, RARRES2, ERBB3, TRIB1, SERPING1, F10
Column: jptm-2025-06-06-Supplementary-Data-S1.xlsx-38common_genes_between_datasets-Common_genes

Genes (262): C9orf152, SERINC2, C7, SERPING1, PPP1R12A, ATF3, RARRES2, RASL12, F8, DSG2, PRNP, PTGDS, PLAG1, ACTG2, PABPC1L2A, PDE4B, KLF4, A2M, RIMS3, TRIB1, RGS1, CHGB, SERPINF1, FOS, TCF21, TSPAN1, RNF112, BCL3, COXFA4L3, LAMB2, SLIT3, WNT5B, KRT8, CRB3, MESP1, CPVL, TSPAN13, VAMP5, SLC4A4, HEPH, CES1, VCAN, MYL6, BMP5, FBLN1, CSRP1, KCNJ8, TRPC1, SIK1, ITSN1, COPZ2, CSRNP1, GSTM1, MAFF, FASN, TMEM178A, C1R, IGFBP6, STEAP4, ALOX15B, DEFB1, BMPR1B, EYA1, QSOX1, EFNA1, DHCR24, LGALS1, ACTC1, FBP1, EGR2, NPY, PGF, IRS2, CLDN3, CCDC136, DUSP1, SFRP2, PCOLCE2, CHGA, HSD11B1, TPD52, CDH1, PBX2, STX19, FRZB, COL16A1, SRF, CST3, TPM2, KRT14, MKX, IL33, PPP1R12B, CHN1, MEIS1, COX4I1, HSPB3, NTNG1, SELENOW, PYCARD, JUNB, MMP23B, MFAP4, FOXF2, ANPEP, ANK2, PMAIP1, PLAC9, NR4A2, CX3CR1, COX7A1, ELAPOR1, SYT7, CD81, NCAM1, HEBP2, MAOB, SCNN1A, BTG2, CPQ, TMEM125, MFAP5, GZMK, GRK5, TRIM36, GSTM2, SLC44A4, CENPN, MSRB2, G0S2, RBP1, ADH5, ANG, XBP1, SOCS3, SERPINE2, OLFML1, HMGCS2, AEBP1, EGR1, GSTM5, CLDN1, FAM3B, CHODL, H2AC18, STEAP1, MSRB1, KRT19, CTCFL, ADAMTS1, S100A4, ZFP36, SCNN1G, MYC, H2AC20, SGK1, KLK4, ELF3, F10, COL5A2, GATA5, H2BC5, LAMB1, LMO3, DUSP5, ITM2A, CSDE1, MIS18A, SELE, AZGP1, S100A8, CEBPD, AXL, VEGFA, SPARC, NAMPT, BST2, ANGPTL7, PCOLCE, CLIP3, GSN, CXCL13, PAFAH1B1, ACTA2, AFF1, CETN2, RHPN2, TACSTD2, OPTN, ERBB3, SEMA3E, PGC, MT2A, PTGIS, CLDN7, SCG2, FNDC5, FOXA1, LUM, IGFBP3, TSC22D1, GSPT1, DYNC1I1, TGFB1I1, SCG5, TMPRSS2, ALCAM, FOSB, IL6, CLDN8, LAD1, H1-2, PRSS8, MAPK10, PTH1R, NEDD9, PRKCA, ITGA1, GPNMB, SERPINA5, EPHA3, TRHDE, FOLH1, SYNC, LY6G6D, CDH10, SYT11, ADD1, MAL2, COL14A1, H2BC12, EPB41L3, SPDEF, ITM2C, PNMA8A, AKR1B1, ADH1C, RAB25, RASD1, WNT2, GPT2, SMOC1, SLC38A11, ARRB1, CYP1B1, FAIM2, SORD, EFEMP2, APOLD1, AGL, MSN, AGR2, ANXA6, FBLN5, FLRT2, FXYD6, F3, NBAS, PABPC1L2B, BHLHE40, ACO1, C1S
Column: jptm-2025-06-06-Supplementary-Data-S2.xlsx-Cycloscape_GES55599_and_GSE_537-name; jptm-2025-06-06-Supplementary-Data-S2.xlsx-Cycloscape_GES55599_and_GSE_537-shared_name

Genes (66): CST3, GSTM2, CHGB, CEBPD, PRSS8, MYL6, CLDN1, ATF3, SCG2, LAMB1, GSTM5, CLDN3, H2AC18, MYC, FOSB, BCL3, IL6, FBLN1, JUNB, BTG2, SOCS3, WNT5B, H2BC5, KRT8, EGR2, CHGA, H2BC12, EGR1, NCAM1, MAOB, NR4A2, FBLN5, SPARC, ADH5, CYP1B1, DUSP5, TACSTD2, RAB25, F8, CLDN7, SFRP2, LAMB2, FOS, GSTM1, MEIS1, CDH1, SERPING1, VCAN, EFEMP2, MFAP4, LGALS1, H1-2, MIS18A, MAPK10, ZFP36, QSOX1, MAFF, ITGA1, EYA1, H2AC20, DUSP1, ACTG2, IGFBP3, A2M, ADH1C, KLK4
Column: jptm-2025-06-06-Supplementary-Data-S2.xlsx-Individual_clusters-Unnamed_3; jptm-2025-06-06-Supplementary-Data-S2.xlsx-Individual_clusters-Unnamed_5

Paper: PMC12455463
